Paper: PMC3296773
Gene lists read by software from the paper's tables and supplementary files (Rummagene). Names were converted to human gene symbols, whatever the organism studied; row order is not kept.

Column: pone.0032996.s001.xls-FFF-Gene; pone.0032996.s002.xls-FINAL-name
Caption: glycolytic genes, 25 TCA cycle genes, and 11 pentose phosphate pathway (PPP) associated genes (**Table S1**)  Gene expression ratios of metabolic genes in primary and metastatic tumors as compared to normal tissues. (XLS)  Click here for additional data file
Genes (73): ACO1, ACO2, ALDOA, ALDOB, ALDOC, BPGM, CS, DLAT, DLST, ENO1, ENO2, ENO3, FH, G6PD, GALM, GCK, H6PD, HK1, HK2, HK3, IDH2, IDH3A, IDH3B, IDH3G, LDHA, LDHB, LDHC, LDHD, MDH1, MDH2, OGDH, PC, PCK1, PCK2, PDHA1, PDHB, PDK1, PDK2, PDK3, PDK4, PDP2, PDPR, PFKL, PFKM, PGAM1, PGAM2, PGAM4, PGK1, PGLS, PGM1, PGM2, PGM3, PKLR, PKM, PRPS1, PRPS1L1, PRPS2, RBKS, RPE, RPIA, SDHA, SDHC, SDHD, SLC2A1, SLC2A2, SLC2A3, SLC2A4, SUCLA2, SUCLG1, SUCLG2, TALDO1, TKT, TPI1
